Paper: PMC8414997
Source: Rummagene, which extracts columns of genes from supplementary tables. Genes are given as human symbols even where the study used another organism, and not in the table's order.

Column: fimmu-12-672312.nxml--Gene
Caption: (less than 4) were selected out for mutation sites, and 41 SNPs were obtained (**Table 2**)  Screened SNP list of EA patientsCCL11CCL2IL-2CHI3L1HLA-GCXCL1SPINK5FLGTRPV2MS4A2ADAM33CTLA4GSTM1TNFSF10PLA2G7LTC4STRPV1TBX21MTORDPP4TLR4
Genes (13): TRPV2, ADAM33, MTOR, TLR4, CTLA4, TBX21, DPP4, TRPV1, PLA2G7, MS4A2, GSTM1, SPINK5, TNFSF10

Column: fimmu-12-672312.nxml--SNP
Genes (6): SPINK5, CTLA4, FLG, GSTM1, TLR4, LTC4S

Column: DataSheet_1.docx-1-Gene
Caption: flanking on either side and upstream regions (1 kb) of 109 asthma candidate genes (**Table S1**)  Click here for additional data file
Genes (8): ADAM8, IL5RA, DPP4, IRF2, ADAM33, HLA-G, CDHR3, HAVCR2
